Paper: PMC7552381
Source: Rummagene, which extracts columns of genes from supplementary tables. Genes are given as human symbols even where the study used another organism, and not in the table's order.

Column: 12974_2020_1964_MOESM7_ESM.xlsx-Sheet1-miR-10-5p
Caption: Eleven miRNAs in the EAE-OL signature are conserved in the human genome (miR-10-5p, miR-12**4**)  Additional file 7: Table S4. Predicted MS risk gene targets for the human orthologs of the EAE-associated miRNAs
Genes (10): BACH2, BCL6, CAMK2G, GATA3, HOXA1, JARID2, KPNB1, L3MBTL3, PDE4A, TET2

Column: 12974_2020_1964_MOESM7_ESM.xlsx-Sheet1-miR-142-5p
Genes (13): ATXN1, CBLB, FOXP1, GATA3, JAK1, JARID2, LPP, MAF, SLC30A7, SOCS1, SYDE2, TOX2, VMP1

Column: 12974_2020_1964_MOESM7_ESM.xlsx-Sheet1-miR-155-5p
Genes (19): BCL10, CARD11, CSF2RB, CTLA4, ETS1, FOXP1, GATA3, JARID2, MYB, NDFIP1, PKIA, RCOR1, RREB1, SMARCA4, SOCS1, TRAF3, ZBTB38, ZFP36L2, ZPLD1

Column: 12974_2020_1964_MOESM7_ESM.xlsx-Sheet1-miR-190-5p
Genes (6): BACH2, ERG, LPP, MARCHF1, RCOR1, TXK

Column: 12974_2020_1964_MOESM7_ESM.xlsx-Sheet1-miR-203a-5p
Genes (22): AFF1, CMC1, CYP24A1, DDX6, ETS1, FOXP1, GNG2, IKZF3, JARID2, KPNB1, LPP, OLIG3, PDE3B, PKIA, RASGRF1, SLC30A7, SP140, TRIM71, UBASH3B, ZBTB7B, ZFP36L2, ZMIZ1

Column: 12974_2020_1964_MOESM7_ESM.xlsx-Sheet1-miR-221-3p_222-3p
Genes (14): ATXN1, CXCR5, ETS1, FOXP1, LRRC34, NDFIP1, NGRN, PITPNM2, PKIA, PLXNC1, RREB1, SOCS1, SPRED2, ZFP36L2
